Paper: PMC8618749
Gene lists read by software from the paper's tables and supplementary files (Rummagene). Names were converted to human gene symbols, whatever the organism studied; row order is not kept.

Column: nutrients-13-03936.nxml--Primer
Genes (5): GAPDH, IL10, IL6, STAT3, STAT4
